Paper: PMC7906903 (part 3 of 3)
Gene lists read by software from the paper's tables and supplementary files (Rummagene). Names were converted to human gene symbols, whatever the organism studied; row order is not kept.

Column: 41366_2020_716_MOESM2_ESM.xlsx-GPCRs_coupling-Gene_Symbol
Caption: displayed a gene fusion event, compared to 7 of the lipoma samples (Supplementary Table **S3**)  Supplementary Table S3
Genes (30): ADGRE5, ADGRL2, C3AR1, C5AR1, C5AR2, CCR5, CCR7, FZD8, GABRB2, GNAI1, GNAQ, GNAS, GPR132, GPR162, GPR183, GPR34, GPR62, GPR65, GPR68, GPRC5A, LHCGR, LPAR5, NPY1R, NPY5R, OPN4, P2RY13, P2RY6, PTAFR, TBXA2R, XCR1
